Paper: PMC9368238
Source: Rummagene, which extracts columns of genes from supplementary tables. Genes are given as human symbols even where the study used another organism, and not in the table's order.

Column: cells-11-02464.nxml--Substrate
Caption: VSV replication [72]. All the known substrates of TRIM47, including NF90, are summarized in **Table 2**  Substrates of TRIM47CYLDTRAF2SMAD4FOXO1FBP1TP53PKCεNF90
Genes (7): CYLD TRAF2 ILF3 FOXO1 TP53 SMAD4 FBP1
